Paper: PMC9706644
Gene lists read by software from the paper's tables and supplementary files (Rummagene). Names were converted to human gene symbols, whatever the organism studied; row order is not kept.

Column: main.pdf-3-Genes
Genes (14): ADGRA2, AMH, BCL2L1, BMP5, BOP1, GATAD2B, MYOD1, NOTCH1, PLAG1, SIPA1, SLC7A11, SOX9, TACR2, WNT5A
